Source: Rummagene, which extracts columns of genes from supplementary tables. Genes are given as human symbols even where the study used another organism, and not in the table's order.

Genes (62): ADA CASP8 CCL11 CCL13 CCL19 CCL2 CCL20 CCL23 CCL25 CCL28 CCL3 CCL4 CCL7 CCL8 CD244 CD274 CD40 CD5 CD6 CDCP1 CSF1 CST5 CX3CL1 CXCL1 CXCL10 CXCL11 CXCL5 CXCL6 CXCL8 CXCL9 DNER FGF21 FGF5 GDNF HGF IL10 IL10RB IL12B IL15RA IL17C IL18 IL18R1 KITLG LIFR LTA MMP1 MMP10 NGF PLAU S100A12 SIRT2 SLAMF1 SULT1A1 TGFA TGFB1 TNFRSF11B TNFRSF9 TNFSF10 TNFSF11 TNFSF12 TNFSF14 VEGFA
Column: EHF2-12-2958-s001.xlsx-Table_S8-Unnamed_1; EHF2-12-2958-s001.xlsx-Table_S9-Table_S9_Association_of_circulating_inflammatory_proteins_with_risk_of_heart_failure

Paper: PMC12287862
